Gene lists read by software from the paper's tables and supplementary files (Rummagene). Names were converted to human gene symbols, whatever the organism studied; row order is not kept.

Genes (24): GPR50, CYP17A1, ACAN, COL1A2, LEP, FBN1, TIMP2, IGF1, DPP9, TNFRSF11A, MATN1, TPH1, MTNR1A, IL6, GHR, CALM1, MTNR1B, COL1A1, TNFSF11, ELN, VDR, COL2A1, BMP4, MMP3
Column: 586_2012_Article_2389.pdf-0-Unnamed_1; 586_2012_Article_2389.nxml--Gene
Caption: structure, bone formation and bone metabolism, melatonin signaling pathway, and puberty and growth (Table **1**)  Candidate gene studies for idiopathic scoliosisConnective tissue structureFBN1ELNCOL1A1COL1A2COL2A1ACANMATN1LOX1, LOX2, LOX3, LOX4, LOX5TIMP2MMP3DPP9Bone formation/metabolismBMP4LEPCALM1IL6VDRTNFRSF11B (OPG)RANKLRANKMelatonin signaling pathwayMTNR1AMTNR1BTPH1ASMT (HIOMT)AANAT (SNAT)GPR50Puberty and growthCYP17ESR1 (alpha)ESR2 (beta)GPER (GPR30)GHRIGF1

Paper: PMC3463687
